Source: Rummagene, which extracts columns of genes from supplementary tables. Genes are given as human symbols even where the study used another organism, and not in the table's order.

Genes (10): CCL17, OCA2, CXCL9, IL6, TNF, IL4, IL2, CCL2, TNFRSF1A, IL10
Column: 12936_2017_Article_2148.nxml--Cytokine
Caption: and parasite density was examined, both independently and as a covariate with age (Table **2**)  Relationships to age and parasite densityAge groupaPIL10TNFR1TNFIL2IL4IL6IP10MIGMCP1TARCMDCMIP1a

Paper: PMC5747142
